Source: Rummagene, which extracts columns of genes from supplementary tables. Genes are given as human symbols even where the study used another organism, and not in the table's order.

Genes (363): RBP4 TF NELL2 CGNL1 VTCN1 OSR1 PSG4 SMPDL3B PSG3 P2RX5 FIBIN BCL2L11 APOM RGS7 APOB EPAS1 FMO1 KCNG3 MALL USP31 TMEM132B SLIT3 MUC15 FGG SULT2A1 CPN1 GUCY1A1 S100A14 INSM1 FGF2 PSG1 PAGE4 MGP ST6GAL2 ARHGDIB APOC2 HTR3A CTNNA2 KRT23 HOXA13 MUCL1 KYNU MMP12 AKR1B10 KHDC3L C4BPB ARHGAP6 FAM124A DLX5 SLN CSPG5 FAM162B CHST4 PLCH1 C1orf94 LEFTY1 INMT MTTP SIGLEC6 TSHZ1 DRAXIN RAB39B GAL HTR1E SRY GNAS LCK RIMKLA PECAM1 SYT2 TIMP3 MMP1 PPP2R2C INSL4 MLKL CYP19A1 KIF5A IL6ST NMRK2 PPP1R16B VGLL1 FMO5 GABRB3 SPINK1 HOXB8 CRHBP ALB SEC14L5 RIPOR3 CPED1 DCN PLA2G3 LIPC HBE1 DEPP1 PGF CHP2 GLS2 HOXB2 RIT2 TGFB2 JMY DDC PROK2 GSTA1 SLCO4A1 RBP2 SOX6 GULP1 IGSF10 CDH5 RBM46 ADCY1 COPZ2 AGT TGM2 PGAM2 SLC7A2 USP44 FGB JPH4 FAM78B COBLL1 C5orf46 SPRR3 WIF1 COL3A1 SYT4 SPOCK3 HOXB5 FGF4 RGS1 PSG6 AKR1D1 C1QTNF6 RHOH TM4SF1 UCMA MICAL2 SCGB3A2 ADAMTS18 CYP1A1 CRACR2B RGS4 ZBTB44 TCF21 FOXD3 PLAAT5 APOA2 LGALS13 STS GLB1L3 CAMKV PDK4 HGF DCLK1 KLK6 CASQ1 CBLN2 UNC13A HELLS GNAL MTUS2 CLEC1B RTP1 HOXC4 TDRD12 HHLA1 AMBP SLCO5A1 PIPOX MEIS1 BMP1 CALCRL IL17RD UTF1 SLC52A3 CUZD1 VASH2 HOXA10 CER1 NNMT ST8SIA3 ALOX15 TAL1 TXNL4A DNAH2 PSG7 EGFL6 CUX2 SBSPON ZNF519 RSPO2 CGA GRPR PRDM14 APOC3 CALB1 PCYT1B KLRG2 VCAM1 RGCC DPPA4 GDF3 ADAMTS8 DRD2 HLA-DQA1 TNFRSF11A TIMP4 SLC39A2 BEND4 GNA14 HOXB7 SYP CHRDL1 FGA UBXN2B COCH SPAG16 TRIM55 GCM1 GABRA5 KLHDC7A LRP1B SLFN13 SOX10 CD34 APOA4 ETV1 CDX2 FANCD2 SYNPO ERVW-1 HOXB6 FKBP5 KLKB1 CR1L PAQR5 LRAT AHSG PITPNC1 SYT9 SOX2 APOA1 TNFRSF8 COXFA4L3 LEP HOPX ABTB3 TNNI1 TMEM132D ABHD12B ZSCAN10 DNER TTR PSG9 OTX2 LRRN4 COL15A1 ENTPD3 DCAF12L1 PROK1 RRAGD INO80C DOCK2 CADPS LEFTY2 WSCD1 IDO1 PGM5 CTSE MAB21L2 PSG5 CDC20B SCLY REN VSNL1 FABP1 ASGR2 SERPINA1 SLC20A1 TYRP1 TMEFF2 SYT6 HPX OLFM1 HTRA4 ERVFRD-1 DPPA5 ANKRD35 SPTLC3 TREM1 S100P LRRC32 ACTL6B NANOG PGAP4 HMGCS2 A2M NODAL HOXB4 CPA4 NLRP4 ADCY2 ZDHHC22 LPAR3 LIMS3 ARFGEF3 VEPH1 HSD3B1 SYT13 ACAP1 KLHDC8A KCNJ16 NTRK2 LHX4 TCEAL2 RNF144B ITIH2 DPPA2 HABP2 KANK4 BUB1 NETO1 CRH PPM1E SH3RF2 CYP11A1 TMEM151B C1orf105 PLP1 COL6A3 GAP43 CRYGD ADGRG2 GPM6B VTN CD200 HNF4A PIK3R5 CFAP95 GABRQ ZMAT4 PLA2G12B THBD ARSK DPEP3 ODAM MAP7 B3GALT1 CNMD FAAH2 PCSK9 HSD17B2 INHA KRT7 MAGEA4 CYTH1 HOXC6 HOXB3 CD48 LGALS2 ITGB6
Column: pone.0149502.s007.xls-400genes-gene
Caption: Expression (Log2) of the top 400 most differentially expressed genes between shSCR and shSETD7 induced (UP) or repressed (DOWN) during differentiation.(XLS)  Click here for additional data file

Genes (279): PRKCQ NEBL GLDC GAL FGFR2 KCNG3 EPCAM FRAT2 CRIPTO LIN28A BST2 NSG1 SYNGR3 CFAP95 PRR5 SNRPN MTF2 NLGN4X ALPL SH3GL3 SOX4 CDS1 FGFR3 GPR19 VAMP8 HOOK1 ORC1 CA14 NR6A1 MYO5C NMRK2 GPM6B OLFM1 DEPDC1B KDR SCGB3A2 ZIC2 VRTN TENT5B USP44 FOXA3 TPD52 CBX2 FAM124A AASS ITM2A APOC1 VANGL2 HEY2 SHISA2 DIPK1B FZD5 SOX11 SEMA6A GCNT2 CNTNAP2 COL4A6 ANK3 CENPV APOE ESRP1 LRRN1 CNMD HELLS SLC16A10 TDRP ERBB3 DPPA2 SLC7A3 ST6GALNAC3 SPINT2 ZFP42 PCDHA6 ELAVL2 JARID2 ZSCAN10 EPPK1 FZD3 CHD7 PAIP2B PTPRD PMEL DCLK1 COL9A3 MEGF10 PHC1 CYYR1 SNCA KLHL23 PPP1R9A COCH SLC16A9 KRT8 TET1 RBP1 DNMT3A DSG2 CTSV GABRB3 ST6GAL1 HS6ST2 EGLN3 CPVL ZNF589 ADGRG2 LIN28B NODAL INAVA CLDN6 F2RL1 CKMT1B SNX10 DPPA4 SLC2A14 GPR160 RIMS3 NANOG RNF125 DSC2 ZIC3 ASRGL1 BEX2 NRARP CECR2 DNMT3B GDF3 PIM2 CRABP1 KIF1A VSNL1 PTPRZ1 RBM47 ADCY2 SALL3 IGF2BP1 DMKN IGFBPL1 LRRC8B PDPN SYT1 FREM2 EPHA1 ESRP2 SORL1 GAP43 PLAAT3 UNC5D ADGRV1 RASL11B SCG3 TMEFF1 NMU LCK POLR3G STOX2 GCA MYCN CRMP1 SPP1 CYP26A1 KRT18 L1TD1 LEFTY2 CLDN7 CRISPLD1 JPH1 VASH2 ANOS1 FGF13 TRIM71 PRSS8 CLDN10 CD24 GPC4 ITLN2 CDC25A CDCA7 FAM169A LRATD2 SYT6 NTS TERF1 HMGB3 RPL21 CD200 NAP1L2 ZNF423 SERPINB9 SALL4 PDZD4 PARD6B SALL2 RASGEF1A DRAXIN SBK1 STRBP CXADR RAB25 HERC5 CDH3 SFRP2 GRK3 TIAM1 TRIM24 BLM CXCL5 PIPOX GPRC5B AMT PPP2R2B NASP CGNL1 SEPHS1 GATM FABP5 ACTA1 COBL DDX25 IDO1 MOB3B MAP7 RND2 UGT8 NLRP2 PLP1 CXCR4 TUBB2B CYP2S1 ADD2 EDNRB IQGAP2 MAL2 TOX3 BEND4 POU5F1 PRDM14 FOXH1 PROM1 RBPMS2 CDO1 PLS1 EPB41L4B NEFL GNG4 IGFBP2 GYG2 LEFTY1 PMAIP1 KCNQ2 OTX2 F11R CALB1 ARID3B NAP1L3 TNNT1 ACVR2B PPM1E SOX2 CCND2 ACTC1 CA11 AP1S2 SPINT1 RAB3IP AIF1L HAS3 NELL2 FLVCR1 IGSF3 AP1M2 B4GALT6 CDH1 PPM1H GRB14 SINHCAF ICA1 SCNN1A KIF5C ZNF711
Column: pone.0149502.s006.xls-UP_in_pluripotency-Gene_Symbol
Caption: both iPSCs and ESCs compared to fibroblasts are shown in Fig 1A (See also **S1 Table**)  Ranking of the top 700 most differentially expressed genes between pluripotent cells (iPSCs and ESCs) and fibroblast.(XLS)  Click here for additional data file

Genes (305): SRPX2 SLC22A4 ADAMTS5 NFIC PSG5 IFI44 TGFBR2 P4HA2 FOXF2 MYLK CD59 SULF1 IGFBP5 PRSS23 RUNX1 FILIP1L CLEC3B SQOR MKX LOXL4 FOSL2 RFTN1 KRTAP1-5 LRP10 CASP1 SLC16A3 NIPAL2 SFXN3 IGFBP6 MOXD1 MBD2 AGPAT3 KRT34 IL6ST MAMLD1 ANPEP HTRA1 NNMT COMMD3 EMP3 ADGRA2 SEPTIN11 EGFR LYST OSMR LMO7 DLC1 TCEA3 PLSCR4 IGFBP7 FIBIN NRP1 CAV1 CD248 LOX NTN4 RIN2 RHOBTB3 MYOF EPAS1 SETD7 FBLN5 TMEM119 VGLL3 IL1R1 S100A4 SLC8A1 PSG3 CEMIP TBX5 MVP MR1 CERCAM MXRA8 SPOCD1 SH3PXD2A TNS1 STAT1 CPED1 NR2F2 ATP2B4 EFEMP2 COL15A1 PTX3 C1R IFIT1 GAS6 LAYN CCDC80 PXDC1 THBS1 SIX1 DAB2 TGFB1I1 SHOX2 BACE1 PDGFRA CAMK2N1 VEGFC AHNAK ACTA2 MACROH2A1 CTSK CDKN2C NUPR1 DRAM1 COL1A2 LMNA LOXL1 CDH11 NPR3 LTBP2 CDC42EP3 RAC2 LTBR ADAMTS1 PDGFRB CD109 COPZ2 SVEP1 ACVRL1 CALHM2 MEIS2 COL12A1 KDELR3 SYNE3 RCN3 LY96 THBS2 LPAR1 SNAI2 SERPINB2 PCOLCE NDRG1 SPOCK1 MBNL2 DPP4 TGFBI SERPINB7 SGCD CAT DCN COL1A1 GALNT5 PDGFC NT5E TSHZ1 SAMD9 SERPINE1 CTHRC1 IL7R ATP8B1 COLEC12 TMEM204 TSPO CEBPD RBMS3 GLT8D2 MSRB3 OSR2 GPNMB CCDC9B RPS6KA2 NR2F1 LGALS3 FN1 BGN CLIP4 CASP4 MEIS1 PCGF5 OXTR ANGPTL2 VDR GPRC5A AK5 ADAM12 GBP1 LPXN POSTN TWIST2 MME COL6A3 HSPB6 MFAP5 CD44 PDE1C TNFRSF11B PPP1R3C KCNK2 IFI16 KLF2 GSTM3 ENG SEMA3C TIMP3 SLFN11 CPQ SLIT2 WNT5B PSMB9 MICAL2 MGLL C1S PDCD6 FRMD6 SPON2 FKBP9 ARID5B TIMP2 ENPP2 FBN1 MFAP4 WNT5A ADAM9 COL16A1 NFIX TGM2 LAMA4 CNTN3 BTN3A2 CLEC11A CCDC92 MAB21L1 OPTN LUM GAS1 COX7A1 BICC1 SSPN GREM1 PAMR1 RGMB VAMP5 DKK3 SYNPO2 DDR2 CLDN11 CA12 ITGA4 TBX3 MXRA7 AEBP1 MAP1A CRYAB HOXC6 ITGBL1 COL6A2 EVA1A SRGN CAV2 COL6A1 COL5A1 RGCC LRRN4CL ECM1 NID2 CD99 SYNC CAVIN1 CRISPLD2 STING1 MMP3 CTSB ABCC3 DPYD ANTXR1 ALPK2 EMILIN1 PRRX1 COL3A1 IGFBP3 MXRA5 PMP22 HSPB3 PSG6 GNG11 SELENOM RAB32 FAM114A1 PSG9 ZEB1 LURAP1L FGF5 MMP1 CREB3L1 PRR16 VASN PLP2 RECK INPP4B RGS4 FMN2 PARVA HOXA9 FAP PTGS1 EFEMP1 CLEC2B GLIPR1 DKK1 MMP2 SP100 DOCK10 ADIRF
Column: pone.0149502.s006.xls-Up_in_fibroblasts-Gene_Symbol

Paper: PMC4758617
